Paper: PMC8584755
Gene lists read by software from the paper's tables and supplementary files (Rummagene). Names were converted to human gene symbols, whatever the organism studied; row order is not kept.

Column: pgen.1009891.s019.docx-0-Gene
Caption: Primers used for gene expression analysis.(DOCX)  Click here for additional data file
Genes (11): CXCL9 TIMP1 CCN2 NOS2 ATF4 IL6 CCL2 MMP9 LDLR DDIT3 HMGCR

Column: pgen.1009891.s020.docx-0-Antibodies
Caption: Antibody information.(DOCX)  Click here for additional data file
Genes (7): LIMA1 DDIT3 LDLR HMGCR ATF4 ASGR1 NPC1L1
